Source: Rummagene, which extracts columns of genes from supplementary tables. Genes are given as human symbols even where the study used another organism, and not in the table's order.

Genes (6): AKT1, ALB, GAPDH, IL6, MAPK3, TP53
Column: ol-21-04-12583.nxml--Name
Caption: protein kinase B (AKT1) (degree=149), TP53 (degree=148), ALB (degree=144), IL6 (degree=134), and MAPK3 (degree=128) (**Table III**)  Protein classes of key targetsAKT1TP53MAPK3IL6ALB

Genes (5): AKT1, ALB, IL6, MAPK3, TP53
Column: ol-21-04-12583.nxml--Gene_name
Caption: protein kinase B (AKT1) (degree=149), TP53 (degree=148), ALB (degree=144), IL6 (degree=134), and MAPK3 (degree=128) (**Table III**)  Protein classes of key targetsAKT1TP53MAPK3IL6ALB

Paper: PMC7933746
